Paper: PMC1852380
Source: Rummagene, which extracts columns of genes from supplementary tables. Genes are given as human symbols even where the study used another organism, and not in the table's order.

Column: 11605_2006_Article_76.nxml--Origin_of_bleed
Caption: Of the 35**1**  Baseline Characteristics of PatientsRHARHA and RHAGDACHAPHAMHA and GDASPASMA
Genes (6): DHX9, GDA, LBR, SFTPA1, SMN1, TCFL5
